Paper: PMC5270305
Gene lists read by software from the paper's tables and supplementary files (Rummagene). Names were converted to human gene symbols, whatever the organism studied; row order is not kept.

Column: 13148_2017_Article_312.nxml--Gene_name
Caption: (Stratagene, San Diego, CA, USA). Primers used in this study are listed in Table **1**  Primers used in qPCRDDX58Env-Fc2IFI27IFI44IFI44LIFI6IL28AIL29IRF7ISG15MLT1C49MLT2B4OASLRPLP0Env-Fc2 methylatedEnv-Fc2 unmethylatedEnv-Fc2 COBRA
Genes (11): IFI27, IFI44, IFI44L, IFI6, IFNL1, IFNL2, IRF7, ISG15, OASL, RIGI, RPLP0
